Paper: PMC8437376 (part 14 of 14)
Source: Rummagene, which extracts columns of genes from supplementary tables. Genes are given as human symbols even where the study used another organism, and not in the table's order.

Column: NIHMS1737338-supplement-9.xlsx-P11P12-Ensembl_Gene_ID
Caption: yielding sets of differentially expressed genes (DEGs) and DEIs (STAR Methods; Tables S2 and **S3**)
Genes (1119): CD22, STRAP, CBX1, CEP15, PET100, CRLF1, SPESP1, MRPL47, ZNF397, GANAB, PPIA, ZFYVE26, ZNF593, GTF3C6, CFAP410, AUTS2, APLP2, ATP6V0A2, LRPPRC, PSMD1, GRIN2B, TNFRSF6B, SAMD1, GNB2, PRKX, NDUFV2, TRMT61B, DLGAP4, TM2D2, HLA-A, UBE2T, WDR27, EMD, HNRNPR, CHLSN, OGFR, AKIRIN2, YWHAZ, MZT2B, EID1, SLC24A3, PLCB2, SEMA3A, PCDHA9, REPIN1, SATB1, NOP58, KCNJ8, NAP1L1, CHAMP1, NSUN6, CDK5R1, ZSWIM8, NUDT9, N4BP2L2, TSC22D2, HSP90B1, ZEB2, TMEM63B, SEC24C, MRPL18, CZIB, TNNT2, MAN2B2, PHLDB1, PILRB, CBS, SLC20A1, TBR1, WDR36, ZXDB, HMGXB3, CEP350, TMEM14C, PDE1B, DCTPP1, IGFBPL1, ST6GALNAC6, SUCO, NDUFS1, XKR4, CD93, ESF1, LUM, PDIA6, CCNE2, MFF, ZNF384, NDUFS4, MAP2K2, RAD50, CD34, MACF1, DLL4, ACO1, NEDD8-MDP1, TMEM218, NSG1, PDE6D, TNFRSF21, TNPO3, SOHLH1, SKIDA1, CLN8, SOX2, ZEB1, LIMCH1, RER1, PLEKHG3, MAG, SUPT5H, CNDP1, CYTL1, SS18L2, DVL1, ACTN1, NBPF1, ZC2HC1A, ISLR2, CYYR1, ANKRD10, M6PR, GART, GET4, XPO1, WDR48, IARS1, HNRNPLL, GPRC5B, H3C15, RPL14, PCLO, ACVR1B, ABCA6, NSA2, LCN15, TMEM203, CLK3, COMMD8, RSF1, ABHD16B, SGCB, EML2, RGS4, ANTXR1, PIK3C2A, METTL13, RAPGEF3, DCTD, LSS, PSMD11, GPX7, CRYZ, ARID3C, FANCG, MYO9B, ZFP36L2, FBH1, ABHD17B, RSU1, TPT1, MATR3, VPS35, ZNF749, ERV3-1, KIAA0930, DLGAP1, RBBP4, SCAP, RPS20, RPL13, OXLD1, NAP1L3, DIP2C, SEPTIN11, HMGA1, WDR1, RABGAP1, ZNF681, KCTD3, TSPYL4, FXR1, MAGED4, KXD1, CABIN1, FN3KRP, ZPR1, DDX60, ACSL3, FOXF1, MAPK11, SNRPN, CC2D2A, HLA-E, TCF25, DDOST, TMBIM4, TANC2, TSPAN6, SETBP1, ARHGAP21, OPA1, MASP1, MICOS10, AMY2A, SPINDOC, NPC1, MMP2, TRAF7, TRIM24, PURA, KCNS1, NDUFA10, SMARCE1, SRP14, FGFR1, UBB, CD2BP2, RPL8, DNAJA2, TRNAU1AP, COL9A3, DR1, CCN1, NKRF, DDX17, SGIP1, CDC6, OLA1, ELOB, BLOC1S2, RDX, SIRPB1, SRRT, HDIP1, CENPP, WNK2, AKAP8L, C1QTNF6, ULK3, EIF3J, NDUFB3, VHL, NDUFA13, TXN, SPAG9, PABPN1, SMG5, INF2, SLU7, ZNF532, IGFBP3, PNO1, TIAM2, CCDC71L, ASH1L, COPE, MSH2, MTREX, MRPL42, UNC13B, CAPN2, NRARP, KCNB2, YKT6, PAM, CAPZA1, CPT2, RPS29, RPP30, VDAC2, FKBP11, LMBRD2, RNF14, NPIPB4, PAK2, SMIM26, H1-2, ZNF529, KIFBP, LRP11, CMSS1, CNTN2, HECTD2, NDUFS5, MICALL2, HLA-DQB1, CACTIN, CUEDC2, RPLP2, RYR2, ZNF273, RBM14, SORD, TIMM29, USP1, DPM1, LDAH, SMIM14, FAM161B, EEPD1, RTCA, RHOXF1, SRD5A1, WEE1, MGRN1, EIF2S1, NPIPA7, CNTFR, PNRC2, MAP2, IKZF2, SPTLC1, MSH6, MSRB1, FAXDC2, DZIP1L, JUND, METAP2, SOX18, HNRNPA2B1, PRRG3, DDX27, SACK1F, TTC28, NAMPT, PPP6R1, XRN1, HLA-DRB5, HMSD, KPNB1, PLCB3, LYPD5, RTL8B, BOLA2B, HSPA9, SAMD10, DHX15, VEGFA, SRPRA, RABEP1, LDHA, FEZF2, ROGDI, ARMC8, EXOSC7, NIPBL, ASAP3, ANKRD37, CUL3, THEM6, ARRDC4, TST, GFRA2, GPC1, WNK3, PLA2G6, CLIC5, ATP5MJ, RTKN2, CTTNBP2, GNAZ, EBPL, IER2, ACSF3, BHLHE22, MAGED2, MRPL3, PEBP1, NEK11, TAF4, DLG1, B3GAT3, GAA, LUC7L3, PTPN12, PIKFYVE, PAIP2, DEK, COX16, AK6, ZNF141, NOTCH4, IMPACT, AP2A2, CRIP2, SRI, PDP1, RPRD1A, PPP3R1, PSME3IP1, SFT2D2, PSMD13, MRPL32, DOK4, ARL16, STX4, SPC25, PFKL, GORASP2, ST6GAL1, TMLHE, MRPL34, TRIM61, MRPL33, FAP, RACK1, PLXNA2, MTF1, JAZF1, KLC1, DOCK9, HDAC2, PPT1, SPPL3, ACOT1, SPIRE2, PPIL3, MAGEE2, PAICS, RBM17, FMO2, OSBPL10, MRPS28, AEBP2, MYOM2, CLDN11, GLIPR2, H3C14, ARPIN-AP3S2, U2SURP, TESPA1, CRACD, COQ4, ZNF652, KATNB1, USO1, AGPAT1, HLA-DQA1, TCIM, RGN, WNK1, EIF1, FMNL1, CHSY1, UPP2, SET, EWSR1, MRPS18C, SLC5A11, RSAD1, TOR3A, PKM, CDKN1A, HBG2, EFNB3, KPNA5, NARS1, MYH7B, SNRNP200, CAPN5, RSRP1, SAAL1, PTMA, CDC123, AP3B2, PEDS1, BCLAF1, TRAPPC1, TUBG1, HAUS7, HNRNPC, UBE2A, RND1, ATP5IF1, KRT19, SEC14L1, TF, CBR4, MED13, CTPS1, TBCEL, CCDC22, SNAPC3, TINAGL1, RTN4, GNL3, LSM2, MZT1, TEAD1, SRR, ANP32E, INO80B, ZC3H15, UBE2L3, TOB1, SPEG, OLFM2, GPATCH3, MTCL3, SUGP2, POMZP3, C5orf15, AGAP1, DDX28, SLC2A3, SNRNP27, TRO, KRABD1, PIK3R4, CYC1, FEZ1, THY1, RBM4B, CERCAM, GNG11, IDS, ZBTB11, OGT, PLK4, MRPL22, LGMN, MARVELD1, CSNK2A2, SSRP1, EFNA3, DYNC1LI1, ZNF425, COASY, HEXB, SLC67A1, CCDC59, EIF4H, SCD, PDS5B, PTP4A2, THAP7, SLC35E3, RASA1, LYRM1, AK4, INTS3, GSTA1, PPP1R2, GABRG2, MCM4, STK10, HLA-B, PPP6C, ASAH2, PRPS1, LPAR1, ARHGAP33, THADA, PLIN2, GLB1L3, MEX3D, TSPOAP1, UBALD2, GPRASP2, NKD2, OBSL1, HSF1, FDFT1, MARCHF6, RAB35, PPHLN1, EIF3H, SEPTIN5, JMJD4, PSMB5, EIF4A1, RBM12, BCL2L13, PDZD7, ITPKC, BRSK1, SEPTIN2, ZNF738, COIL, FSTL1, ULBP3, HSPA8, EIF4EBP2, QKI, TRABD2A, TMEM237, YWHAH, SDF2, NUP205, ANKIB1, DARS1, ARHGEF16, QSER1, FAM120A, GNA12, WNT7A, ACOT2, IFI27L2, UCP2, JOSD1, MYRF, CCDC34, AP1G2, SMIM30, PEX14, VSTM2A, NR4A1, FGF13, ADNP, CERS5, PRAF2, IFRD1, SLC22A17, VTI1B, TSC22D1, TSPAN3, SARAF, CFLAR, EIF3C, SNRNP70, MAP7D2, MYNN, RFC4, ZWILCH, SEPTIN7, PSMD3, NFAT5, ADH5, DHX9, FAM131A, SCOC, SEC31A, SPATA33, GLRX3, THAP11, CKS1B, CHRNA5, FUBP1, MRPL41, DNAJB6, NRDC, FOSB, RPLP0, AP1M1, PRXL2B, SUCLG1, STC2, SOS2, MCCC1, WDR55, NFS1, ELOA, MAP4K4, PEMT, NONO, CEP89, NUCLEOLIN, USP18, PDCD6IP, PDE2A, SART3, FIG4, PFN1, MAFF, ASAP2, RAC1, ARPIN, MAPDA, IMPDH2, IFI44L, ZNF268, LUC7L2, APPBP2, PTPA, DNM1L, PHC3, MMAB, HEXIM1, YME1L1, ANAPC1, MLEC, FBXO11, KIF26B, STMN1, PRMT1, SRSF9, CENPV, ENGASE, SKIC3, GLP2R, NUDT5, ZFC3H1, ACTR3, ITIH5, MACIR, ZNF740, MNAT1, CYBA, CWC27, HSPH1, LDB3, ORMDL1, SMURF2, TOLLIP, LTK, RPS7, SERPINA3, VTA1, NSD1, HSPA1A, BTF3, AACS, HSD17B12, ING1, DHRS1, VWA5B2, HSPA5, TTC19, LCN12, ELP1, SDHA, LRCH1, HM13, NPIPB2, TIMP4, ZNF568, SAFB2, MDH2, CDC42EP3, MTMR6, ASPH, CHMP2A, FOS, TMEM98, CCNI, GGA2, CDH2, MLXIPL, CTNND1, KIAA0319L, NARF, PDGFA, ANKFY1, ATP2A2, SSR3, MAK16, PURB, OAS3, TUBA1B, UBE2L6, RPL27A, H2BC5, ERGIC2, PYGO1, RNH1, SF3B1, CSTF3, ISCU, ACP1, XRCC1, MED28, HEATR3, HLA-F, ERBB3, USF3, INTS8, VEZT, RAB1A, STAT1, PCBP2, STAB1, COTL1, PIP4K2A, VTI1A, USP42, CCT8, CKS2, PBX2, RBSN, INPP5F, H2AZ1, CARMIL3, RBMX, EFTUD2, HAGH, SLC25A26, KHDC4, ZNF248, SMYD5, HSD17B8, NHP2, RAB20, SRSF1, HSD17B3, SLC18A2, C1QB, CD200, MOB1B, KCNN4, DTX3L, VPS45, CNKSR2, CCT5, DZANK1, TMEM63A, IL17RB, HP, MCM7, KCTD7, DSCC1, CPNE6, HEYL, MEGF6, CALM1, OLFM1, GSTA4, RIGI, MAP3K2, COPZ1, CDK18, BEX4, SPATC1L, NPIPA9, LTA4H, GABRA1, ELOVL1, HRNR, PRMT2, MIX23, PLXNB3, HNRNPD, KNOP1, WDR33, AMPD2, KDR, EGLN2, IFT38, HSBP1, MSI2, GABBR1, KIF1B, PLEKHH3, FKBP9, SLC25A3, PMEPA1, ELN, THAP4, MAPKBP1, RNF152, TMEM11, OSCP1, ALG5, CLIC4, GAPDH, WNT3, SFPQ, APOL6, AHCTF1, ERVK3-1, ALDOA, RPS2, TIA1, MRI1, CC2D1A, ACTG1, ARL6IP6, DIP2B, TNPO2, HDAC8, KAT6A, DOC2A, MTRFR, POLR2E, DHX34, TPM4, NIPSNAP3B, IGHMBP2, GNE, CLDN5, PER1, NAPG, RPL10, PUM2, TTYH1, EXOSC4, SLIRP, IFITM3, MTX1, RAB11A, SYT5, DDX5, DEPP1, LGI3, APP, DNAJB11, BAIAP3, TTC38, SOD3, MAGED1, RMND1, METTL6, ACTR1B, MTDH, MRPS22, CHURC1, ILF3, PCDHGA6, CMC1, HOMER2, GPM6A, ANAPC16, DDB1, DNASE2, SLC25A6, DCTN6, FYN, CEP170, COX7B, RPS27L, CRISPLD1, TRIM54, CANX, ENC1, FTH1, ELAVL4, PROM1, ELP2, CNN3, CRIPTO, AZIN1, TUBA1A, NDUFC1, MDH1, GCDH, POLR3H, NOMO1, NOL9, UBC, CELSR2, MRPL24, CDO1, NVL, MAGED4B, ARGLU1, ZNF718, NEK9, UNC119B, SVBP, DZIP3, MAZ, COA6, FLT1, TRIM14, RPS6KA5, GRAMD2B, PGAP3, HP1BP3, SYS1, MPZL1, MACROH2A1, GRIK5, MAPRE2, ARL17B, GTF3C3, CHTF18, HHATL, NOMO3, ATF4, FKBP4, RPL31, CORO6, ZNF91, TACO1, IFNGR1, CRMP1, PCDHGB3, CENPQ, ACYP1, CDC37, FABP1, ZNF514, CPVL, RAB6A, COG7, TMEM50A, MIER3, DOLK, DHRS7, TRAPPC8, KDM3A, THOC3, SKP2, TRIO, KIFC3, FKBP1A, MRPL43, HVCN1, PPP3CB, EDC4, ZNF275, RGS6, C1QTNF4, HPN, AKAP8, WASHC2A, NDRG4, SUPT16H, CCDC159, WDR70, ASPN, GJA4, PPP1CB, KHDRBS1, ELAPOR1, TM4SF18, ARAP3, ELP5, ZBTB40, ACTR10, RPS28, CPNE9, NUDT21, TMC6, H2BC21, ATP1A3, PDLIM7, FOXL2, RPL4, PFKM, TRIR, RHOB, LTAP1, RPL30, RRN3, PPP2R3B, JPT1, NUP35, TCEAL9, OTULINL, TOM1L2, AP2M1, TMEM184B, GNAS, DYNC1I2, ARMCX2, UFSP2, MORN4, HMGB1, HES1, ZUP1, OAT, PPIG, LYRM4, RAD23B, RABIF, RPL11, PRKCSH, NUDT16L1, ZNF33B, ACTR8, NEFM, ARL3, CTNNA3, CARNS1, HIPK2, GPM6B, OGG1, TMA7, ARID1B, ALDH9A1, RSAD2, STC1, ABCA7, RPS19, SPEN, ZNF217, KLHL12, DST, ARID1A, LDHB, HYOU1, KPNA6, SPATS2L, TMEM187, HDGFL3, CHML, LYNX1, TMEM132B, TRANK1, AGGF1, SSB, RBM3, HSPE1, RFK, RPL41, CTNND2, PLCG1, PABPC1, ESYT1, MRPL13, H1-0, OST4, RGS1, SUMO1, TTC9C, EEF2, CEP63, BICD1, TFRC, EPRS1, WDR6, XPNPEP3, TECTA, TTR, MDK, ARRDC3, DPP4, RHOBTB1

Column: NIHMS1737338-supplement-9.xlsx-P12P13-Gene_Symbol
Caption: yielding sets of differentially expressed genes (DEGs) and DEIs (STAR Methods; Tables S2 and **S3**)
Genes (1081): UBE2C, DTL, RPS18, NFAT5, HNRNPU, CAT, ZBED4, NRARP, TTC38, RBBP4, FKBP15, MKKS, KANK2, OLA1, SHF, MDH2, CELF3, DAG1, ASAP2, HNRNPL, TRA2B, PENK, CCZ1, CSTB, CTSA, RCC2, PTPN20, MRPL53, CCND2, IER2, RPL14, SUCLG2, MTA2, PSMB5, SIK1, TOB1, BANF1, SLC66A2, CNN3, CD34, PTTG1, DMAC2, SH3BGRL2, C12orf57, ADGRG1, MCM3, IVD, MCCC1, HES1, YPEL5, SMYD5, SUPT20H, HHATL, AMH, CTDSP2, KNSTRN, PTPRS, PDZD8, ARL17B, PEBP1, RPS14, MAPKAPK3, NUMBL, NAGA, KLF7, FADS2, NPAS4, TNC, AZGP1, MED24, C6orf62, MACROH2A1, FBXL7, ABI2, RAB6B, BOC, GUCA1B, ARL6IP6, MBTPS2, BRD4, MDN1, U2AF2, CLIC4, TULP3, CCDC6, PLPP3, NDUFS5, FAT4, ENSA, WNK1, ASPM, RIOK2, CDK5R1, PRMT2, AQP7, SLC25A51, ZBTB1, DLX2, RPS7, ZSCAN18, SCAP, NADK2, FNDC10, NIPAL3, HIRIP3, MARCHF4, NUDT1, GGA2, ZNF777, THAP5, PTGFRN, IDH2, NAXE, MAML1, IRGQ, S1PR1, NDUFB3, ZNF738, PCDHGA2, RFT1, TACO1, PCNX3, TERF2IP, ERAP1, HNRNPK, F8A1, ELAVL2, PHLDA1, RPL37, EPHB2, AMOTL1, NRCAM, MAPRE1, HSPA8, CDH5, ARL4D, ALDH3A2, ACAD9, IARS1, H2AX, IPO7, RPLP2, KIF14, NR2E1, ATP5PO, TMEM235, TINAGL1, FAU, SAPCD2, UHRF1, HEXIM1, HES5, LSM14A, DYNC1LI2, NBPF12, SNRNP200, SHMT2, CALM1, FERMT2, CHAF1A, LIMCH1, UGDH, EDC4, STON1, RBIS, PBX2, SCG5, TMEM198, MED28, GOLGA6L9, PHYHD1, FZD2, MATR3, LAPTM4B, RLIM, CDKN2C, MLXIP, ZNF316, DNER, NPIPA7, CENPU, KRABD1, SLC26A2, DDX6, CFH, GNB2, ZFP36L1, RPS17, VEGFA, ZNF429, MCM10, GDAP2, DPYSL2, ZDHHC11, LRFN4, MCCC2, SMIM45, TP53, CCDC8, ATP5F1D, AGRN, SHROOM3, UTP3, MIDN, SMU1, NOC4L, TMCC2, KYAT3, LYPLA1, ZNF43, HLA-A, LAMA1, ACTB, DDX5, DACH2, UBXN10, ATP1A4, FREM2, PSMD11, TMEM123, COX4I1, ACO1, OLFM2, KIF3A, ADGRL4, C4orf33, NDUFS7, NMU, BOP1, NDUFB9, CCDC88C, PCDHGA11, LRP4, PSMG4, RACK1, ATP5PD, BCHE, HNRNPD, ANKRD28, AP3B1, FIS1, MORC2, GAB2, KNL1, DNM1, SPTBN4, FATE1, ENG, CRIPT, HLA-B, NOL9, ASF1B, PARD3B, ATP1A2, TMED8, RPL8, ERAP2, TMEM132A, CFL1, ZNF282, RCOR2, MAP1LC3B2, PTN, MID1, MICOS13, RPL13A, ARL17A, JUNB, CBX8, ZNF117, CLK1, KCNQ2, CSNK2A2, NACA, PCGF2, IDS, ZNF829, ZNF532, TMEM204, DMRTA2, CIC, RNFT2, SPC24, APBB2, POLR3H, ADAMTS7, CCN1, ZNF669, ADGRL1, THRAP3, SMARCB1, CCNB2, SRSF3, DEK, ZMIZ1, SUFU, TIGAR, ZNF543, JUN, ZBTB3, DCAF15, STRN4, TFRC, E2F1, BCOR, ZNF100, BAG6, RUFY3, INVS, PSMD3, TNRC18, RPL32, NUDCD3, CKS2, DPYSL4, MYEF2, ZNF77, TMX1, PLCG1, ITGAV, SMARCD1, POLR2L, HSPE1, NOTCH2, DPF2, LYSMD1, PCDHGB2, RBM23, PDE4DIP, NEK2, UBTD2, PRKAR2A, PCMT1, SALL3, SGO1, EEPD1, SERTAD1, AEBP2, DHRS1, RPL31, SPARC, THOC3, ZSCAN22, ELOB, MOCS2, TNK2, PTBP1, FAM171B, TAMALIN, H2AZ1, CLTCL1, SEMA5B, TMED4, STK17B, SRSF6, PPP2R3B, KPNA4, B3GAT3, EEF1D, PHACTR1, ZNF544, TXNDC15, PDCD5, TUBA1A, CPXM1, HSDL1, OSCP1, ZFP36L2, MEX3D, PITRM1, UBQLN4, EDN1, TAP2, TRIB1, MRPL43, TNNI3K, HIPK2, TBC1D16, VPS13C, POLR2J3, MIS18BP1, SKP2, PDLIM7, APOLD1, METTL27, TP53I13, PCBP2, DDIT4, MORN4, TTYH3, FZD8, BABAM2, SIRAL2, COL6A1, SFRP1, PIK3C2A, CELF5, GSTM5, PARD6B, SERHL2, RALGAPA1, NLRP1, C8orf88, AQP9, XKR7, ACP1, FOXO6, PNPLA2, TIA1, NUDT2, EIF4A1, GAS2L3, TUBA1B, GADD45GIP1, LSM11, RGS12, SCN2A, FEZ1, NKIRAS2, YJU2, ZBTB38, FAM153A, ZNF492, HLA-DQB1, DUSP14, GINS1, ANKMY2, MRPL22, RAB9B, RPS20, EZH2, NDUFA10, BRWD1, CDC6, SLC2A10, NPIPB15, USP34, PRR14L, TVP23B, GRIK5, FUS, CDH2, ZNF462, PBK, RPL9, KMT5B, MRPS26, LRRC37A2, CCT6A, COXFA4, SOD1, SKIDA1, LSS, ZNF513, IBA57, DRGX, FOSB, ZNF350, ZNF585B, MRPL57, HNRNPA0, HSPB1, IL6ST, CTNNA3, CDKL2, PRRC2A, RAB3D, CLDND1, CFAP36, ZNF212, UQCC2, LRRN2, NCAPD3, CELSR1, RPS6KA2, MGST3, NCAN, SNRPB, ESCO2, EIF4G1, NDUFB8, TFCP2, JTB, KDR, CEP78, CSRNP1, LASP1, DPCD, RCN3, UQCRQ, SLC25A23, POU3F4, PJA2, PRCC, RNMT, ULK3, PTP4A2, PHF21B, CXADR, KAT6A, MYO10, MYT1L, FBXL14, DDRGK1, GTSE1, TAOK2, ZNF311, SLC44A2, CSNK2B, DEPDC1, ZFAND5, NUTM2E, ADGRA3, FAM229B, METTL3, NACC1, CD81, PCYOX1, MMP25, GLUL, RPL23, NPIPA3, AURKB, NASP, RBM8A, BTG2, DHFR, LUC7L3, JUND, SLC25A18, HNRNPA2B1, ZNF460, SDC4, HAPSTR1, RRM2, SIRPB1, SMOC1, CCNG2, PUDP, RPP30, POLR2J2, RBM14, F3, GPATCH4, FXR2, KIF5B, HPF1, TPX2, GAREM2, KCTD1, PCDHA9, GLCE, TCTN2, SAP30L, CNOT6L, AGPAT1, ZFP69, EIF3D, TTYH1, CELSR3, DUSP22, C2orf80, DHX38, RFC3, ZNF646, FMC1-LUC7L2, NOTCH1, PHC3, CTSB, MAGED4B, ZKSCAN3, SPATA33, PARP1, POLR1H, ANP32E, HSPA14, NUCLEOLIN, PTPRZ1, SRGAP2, BTG3, TCERG1, TET3, SESTD1, MIS18A, NOL4L, GLI2, CENPA, SRGAP2C, EXOC2, RPL4, FXYD4, KIF20A, NQO2, AXL, PALM, CNTFR, HELLS, SKA1, H1-10, HNRNPUL1, SNX27, AIDA, CHPF, ZNF730, SGCA, POLR1E, KANSL1L, SPC25, DNAJB5, FADS1, RFTN2, MYORG, MRPL42, ZNF736, PPP2R1A, FGD1, GSTM1, USP39, DIS3L, RARA, CACNA1E, SUN2, ACSS1, MPI, ATP5F1E, LMNB2, PRSS23, CEP55, ITPRID2, RAP1A, S100A1, MSI1, GALNT1, RPL17-C18orf32, ZNF90, RGN, MZT2A, MORF4L2, JPT1, SLC35E2B, ZC3H18, KCTD5, DNPEP, UNK, WEE1, MSL2, GPM6A, PTMS, RPL18, PRIM2, EEF1B2, CALCOCO1, ELAVL3, HASPIN, PCMTD2, APPBP2, SAT2, LMAN1, RPS12, EIF1, WDHD1, CALM3, MCM5, PPFIA4, TRAF2, GOLIM4, SCUBE1, DDX27, ZNF814, KPNB1, INAVA, SELENON, WTAP, BICRA, ZNF490, PRR14, TRO, SPESP1, UBL4A, CSNK1D, NGRN, MYO1B, KIF21B, MYBL2, CENPQ, ZNF649, SOX21, ANKRD10, NOVA2, FKBP10, PCDHGB6, BCL2L1, RMI2, ZNF354C, HDGF, HMGN2, SALL1, NR4A1, SYT13, MOXD1, EXT1, FASTKD4, HP, EIF5AL1, SFPQ, CT45A3, SOX9, FAT1, KRR1, PPP3CA, ZNF784, SLC38A8, RPLP0, CCDC9, ALG12, CYB5D2, SOX1, RIMS3, TET1, NBPF1, LNPK, SETBP1, SH3RF3, MCM7, PCGF5, BUB1B, HIBCH, TMEM74B, MFN2, MKRN3, DGAT1, NEURL1B, RPL3, ZEB2, NLGN4Y, SPATA2L, RNF168, DDAH2, COPS9, SMIM14, CASP8, FKBP5, ARHGAP29, BIRC5, UBALD2, SH3BP5L, CENPF, ZNF577, CD320, SRRM1, OSBPL8, NDUFB2, XPNPEP3, USP49, RNF141, NDUFV1, NAT14, NUDT3, SLC25A26, DLL4, PPIE, APLNR, LPCAT3, DUSP10, LIX1L, IL13RA1, ASCL1, PHAX, APIP, S100A12, HSPA1A, LAMTOR5, TOR1AIP2, B4GALT2, GPC4, HSPA1B, METTL9, RBM28, WDR18, DNAJC15, GJA5, EFNB1, NDRG4, RPS3, ADAT1, MRPS21, SEPHS1, CLDN11, DLGAP4, TRIM2, IRF2BPL, PMF1, TOP2A, RO60, KPNA6, ITGA1, SRC, SYT5, FAM47E, C5orf34, MTPAP, TMEM187, RBL1, PTPN12, ARL16, SOX12, RPS28, DCUN1D3, VILL, CCDC71, CDC45, PPM1D, SPMAP2, PCDHGA6, MAP4K4, CNOT12, OR14I1, MAGI1, PRR4, CYP46A1, COTL1, TSPAN11, WASHC2A, YWHAZ, TCFL5, UBC, NCAPD2, PDCD11, NCAPH, NDUFB4, IGF2BP2, ISCU, MKRN1, CDT1, FRA10AC1, NSG1, ADH5, JAM2, FXR1, ZNF91, GATD1, TTL, OTUD3, NIPA1, GLCCI1, CAP2, SEPTIN3, GATAD2B, HSPG2, DEFA3, SPTLC1, ACTG1, KIFC1, KIF22, CERS5, PCDHGB4, RFWD3, WDR1, CELSR2, DHRS4, RHOC, RABGGTB, ZNF697, TTC3, AGL, DSTN, CSNK1E, MRNIP, NCOA4, ARC, PIMREG, SNAPC3, TUBG1, PABPN1, WNT7A, NUMA1, PDPK1, HNRNPA3, OPA1, OR2W3, GGPS1, ZNF451, CFAP410, ZHX2, ETV3, TFDP2, TXLNA, TTK, RCC1L, WDR76, MEIS3, BCL11A, FDPS, CCZ1B, ANKLE2, PLXNA2, TTBK2, CENPE, PNMA2, NPIPA2, H2AC8, BTG1, GPT2, ATP5PF, TSPAN3, AAK1, TM4SF18, GFPT2, NCAPG, ZNF852, HRNR, MOB3A, GNL2, HNRNPC, SRSF9, ZNF428, DBN1, SYNGAP1, RNF169, INTS1, NTRK2, MCM2, FLG, H1-2, RPS6, SEPTIN11, LSM14B, SFXN1, IGFBP3, BMP7, LAMA2, TOP1, TSPAN4, MBD6, DLGAP5, TTC19, FBXW9, MSI2, RAB35, E2F2, RPSA2, MEX3A, ZNF154, ZSCAN2, MKI67, PPIA, NOP56, MBP, MGAT4B, QKI, CASP2, PLGRKT, ZNF675, FOS, KLC1, TMEM245, ATP2A2, ZNF710, CDK2, CENPP, ZNF93, UBR5, KCTD10, EZR, FEN1, PPP1R15A, SRSF2, GEM, MED8, MAP2, KIF7, SS18, ARF1, RPS13, SOX2, PKM, CHD3, ZC3H4, GTF2I, NOCT, TSLIG3B, ZNF85, CIB2, GLI3, SET, INPPL1, LMNB1, VTI1B, SEPTIN8, DDX55, SNU13, COL10A1, DUSP1, GSE1, FOXF1, CBX2, RPS19, HCFC1, FDFT1, RPS23, RPL13, TRPS1, RPS16, NDUFA3, ING1, GRAMD4, MGRN1, SUGT1, KLHL28, VCAN, VPS37B, SUGP2, SWT1, ATP5MJ, ARPC5, ERCC6L2, MCOLN1, YWHAH, DDX10, SUMO1, LYPD8, TOPBP1, HCRTR2, CRB1, SRP14, CPD, POLR2I, EIF3C, COX7A2L, IRAK1BP1, GPR156, RSU1, APCDD1, RDX, HELZ, ITGA5, MDFI, MED14, OTX1, SLC29A4, ZBTB37, SULT1C4, FN1, ZNF467, GAPDH, CDC20, NREP, RGS2, GADD45G, ADD1, MARF1, SORD, SPDYE3, CELF1, ARHGEF3, PARP2, SHTN1, ATOSA, CHRNB4, OCIAD1, PPP1R18, ITGB3BP, KHSRP, GPR27, TAMM41, CD93, ARLN, ZNF536, UBE2S, MEPCE, UBAP2L, TCIM, ACOT1, COX5A, ABAT, SP1, H1-0, ERF, TRAPPC4, UBTF, MAZ

Column: NIHMS1737338-supplement-9.xlsx-P12P13-Ensembl_Gene_ID
Caption: yielding sets of differentially expressed genes (DEGs) and DEIs (STAR Methods; Tables S2 and **S3**)
Genes (1060): PUDP, DDRGK1, AGL, EEF1B2, KNL1, MOXD1, TAMM41, ZNF93, CCDC88C, EEPD1, TMEM74B, MEX3A, ADGRA3, KIF14, SFPQ, RSU1, SUN2, MAGED4B, SLC25A51, PRMT2, SRSF6, NMU, FGD1, GSE1, RPS6, DDX10, MARCHF4, TTL, RO60, ACO1, DRGX, MSL2, ATP5PO, PTBP1, IRGQ, HCFC1, ASAP2, ARF1, CFAP36, SULT1C4, CELF1, BTG2, KIF3A, VEGFA, XKR7, H2AX, NLGN4Y, SMARCB1, MCOLN1, MEPCE, METTL27, RPS7, LSM14A, HEXIM1, INAVA, BCOR, PHLDA1, FKBP5, AIDA, MCM3, CLTCL1, RBL1, HSPG2, FLG, CEP55, FZD8, WASHC2A, NCAN, MSI2, PDCD5, RPL17-C18orf32, ALG12, ATP2A2, SERTAD1, TCERG1, ARC, OCIAD1, SMYD5, ATP5F1E, TRIB1, AQP7, KIF5B, PLGRKT, NEURL1B, NCAPH, ITGB3BP, NRCAM, FAT1, DHFR, TAMALIN, HLA-A, CHAF1A, NGRN, CENPF, DSTN, NPIPA9, IL6ST, NTRK2, CYB5D2, ERAP1, ZNF736, NASP, UTP3, TFCP2, MYEF2, SIRPB1, MAP4K4, FN1, OTX1, ZNF462, ZNF428, PHAX, ETV3, WDR76, SORD, RGS2, KLC1, SLC29A4, ADH5, CBX8, ZNF460, GNL2, FNDC10, BUB1B, TBC1D16, TFRC, PPFIA4, HNRNPA2B1, RFT1, NOCT, CCNG2, ARLN, DLL4, GTSE1, CDH5, TSPAN4, FUS, ELOB, ZBTB37, ZSCAN18, GPR156, LRRC37A2, FBXL7, RCC2, QKI, PCDHA9, HMGN2, WTAP, SELENON, CDKL2, MCM7, HASPIN, SYT13, MIS18BP1, SAPCD2, RPL9, MTPAP, PHYHD1, ANP32E, ZNF577, LYSMD1, MZT2A, MIS18A, CLK1, TMEM204, HSPE1, CERS5, ATP1A2, CSNK1E, CDKN2C, MYT1L, LRFN4, GGPS1, PBX2, FAM153A, MOB3A, FAM171B, E2F1, SPARC, MORF4L2, DEFA3, SAT2, XPNPEP3, ZNF675, POLR3H, DYNC1LI2, TTC19, MDFI, SLC25A18, UBALD2, SP1, EIF1, H1-2, SFRP1, THOC3, NKIRAS2, DHX38, CSNK2B, S100A12, TTYH3, SUCLG2, IDH2, SEPTIN3, PRR14, CTSA, PIMREG, CFL1, LAMTOR5, ESCO2, RPS12, NR4A1, DPYSL2, DNM1, APLNR, CD81, PCDHGA2, NDUFB4, UBTF, PPIE, NQO2, IBA57, TAOK2, MAZ, FXR1, INVS, MKRN1, TSPAN11, MTA2, MBTPS2, NDUFB3, AMOTL1, PNPLA2, TUBG1, JUN, OR14I1, JTB, NDUFA3, NIPAL3, ANKRD28, ACOT1, ATP1A4, CNOT12, DDX55, HPF1, PARD6B, ASPM, NAT14, RPS14, MRPL53, RAB3D, GRAMD4, SUPT20H, PDLIM7, ANKLE2, PPP1R18, JAM2, ZNF544, HIBCH, NDRG4, PDZD8, CFH, CELSR3, WDHD1, HIRIP3, MAGI1, DNPEP, SMOC1, WDR18, DDAH2, RBIS, PCYOX1, RPS23, CELF3, RDX, ZHX2, S100A1, COX5A, SPESP1, EPHB2, ZFAND5, JPT1, TSLIG3B, TMEM198, CENPQ, RIMS3, RPS13, TRAF2, NSG1, EZR, H1-10, SEMA5B, LAMA2, USP49, ERAP2, TNRC18, NFAT5, APPBP2, PPIA, WNK1, LAMA1, TXLNA, TM4SF18, ZSCAN22, FDPS, SIK1, UGDH, CPD, EIF5AL1, VPS37B, UBC, GLI2, AZGP1, MID1, USP39, DHRS1, EIF3D, DLGAP4, LYPLA1, COL10A1, PCDHGA6, SOD1, TNNI3K, HES5, EZH2, ABI2, CSNK1D, NCAPG, ZC3H18, RPS20, NUDT1, IRAK1BP1, TUBA1A, CCDC71, SIRAL2, MBP, TOB1, RFTN2, HNRNPA3, GPC4, RPS17, MYORG, SMARCD1, GAB2, COPS9, UBL4A, RGN, GEM, RPL32, CYP46A1, LSM11, ZNF646, BANF1, IPO7, SMIM14, SDC4, ARL6IP6, KPNA6, ITGA1, APCDD1, CDC6, TMEM123, HHATL, BTG3, RPS3, KLF7, NOVA2, ERF, FERMT2, KYAT3, STK17B, MED14, SUGP2, SHF, DNER, DDX6, ZNF697, VCAN, ZNF814, PTMS, DEK, ZNF536, GPT2, NDUFB2, PCMTD2, TVP23B, YJU2, DAG1, COXFA4, DLGAP5, KPNA4, NOTCH2, PCNX3, TNK2, ZNF467, CTSB, KCTD1, PRCC, DPF2, RPL18, SYT5, SALL3, OLA1, LPCAT3, ZNF100, RPS28, PCBP2, CLDN11, PJA2, ZMIZ1, TRIM2, HES1, PPP2R3B, BTG1, SRP14, MORC2, FADS1, AEBP2, KCTD10, LUC7L3, POU3F4, PHC3, LASP1, GLUL, FBXL14, RGS12, RPL23, RPP30, ZNF829, ZNF490, SUMO1, KCTD5, MYO1B, KIF22, BIRC5, LSM14B, RCN3, SUGT1, HNRNPA0, PCGF5, ENG, EXOC2, HNRNPD, GPR27, TIA1, FOXF1, HCRTR2, MYBL2, KIF21B, METTL9, CALCOCO1, SNU13, ZBTB38, PCDHGB2, CACNA1E, TTBK2, ACTG1, MKRN3, MRNIP, SCUBE1, ARL4D, HSPA1A, NAXE, INTS1, RAB9B, MSI1, SRSF2, UBQLN4, CDC20, HNRNPUL1, PARP2, MAML1, SYNGAP1, HRNR, PTP4A2, KCNQ2, C2orf80, F3, CELSR2, ABAT, GNB2, HIPK2, ADGRL4, TCFL5, EIF4A1, FXYD4, GPM6A, KAT6A, GDAP2, LMNB2, MMP25, NPIPB2, WEE1, CCZ1B, PITRM1, PNMA2, RPLP2, DIS3L, KIF20A, SFXN1, CDK5R1, CPXM1, CBX2, TRO, SKIDA1, THRAP3, RBBP4, GRIK5, ELAVL3, NADK2, SHTN1, MYO10, POLR2L, MCCC2, PLCG1, ANKRD10, MPI, MRPL43, CCZ1, RLIM, LRRN2, PCDHGA11, ZNF738, STRN4, DHRS4, SNX27, TAP2, SLC38A8, PABPN1, ZNF852, SUFU, ITPRID2, POLR1H, KNSTRN, GGA2, KDR, ZNF532, FRA10AC1, ZFP36L1, IARS1, CALM1, OSCP1, SHMT2, EIF3C, ZNF429, MKI67, RPL4, ARPC5, U2AF2, RPS6KA2, ZEB2, RAP1A, DEPDC1, NUCLEOLIN, RPL8, TFDP2, MED24, SPATA33, CCDC8, UQCC2, ZNF282, ATP5F1D, RPL3, MARF1, TERF2IP, MGST3, ZNF91, PTPN20, CDH2, HLA-DQB1, ULK3, ITGA5, PEBP1, ZSCAN2, AURKB, IER2, FOS, MLXIP, FIS1, AMH, ZKSCAN3, PIK3C2A, ZNF85, EEF1D, POLR1E, MCM10, ANKMY2, H2AZ1, EXT1, GINS1, ACAD9, NBPF1, GADD45GIP1, CXADR, PHACTR1, PTTG1, SMIM45, HSPB1, FOXO6, UBE2C, RBM28, RNF168, DCAF15, STON1, TUBA1B, NPIPA3, PSMG4, GADD45G, AP3B1, ERCC6L2, SPDYE3, CTNNA3, PCDHGB6, NDUFV1, DDX27, GOLIM4, MRPS26, TXNDC15, TRPS1, APIP, PPP1R15A, CCNB2, NEK2, PSMD3, COX4I1, TCIM, CLIC4, ZNF451, CD320, BCHE, AXL, METTL3, H1-0, RIOK2, ZC3H4, ZNF784, ADGRL1, PTPN12, PTPRS, ELAVL2, FASTKD4, TOP1, PRR4, DLX2, NPAS4, ZNF513, TNC, HSPA1B, CCDC9, RNF169, MICOS13, CENPE, VPS13C, TMX1, MED8, SGCA, RPL13, C6orf62, RACK1, GAREM2, MATR3, RMI2, ZNF212, PCMT1, SRSF9, ADGRG1, ING1, MGRN1, SLC2A10, RPL13A, WDR1, HELLS, CASP2, DACH2, RPS16, OSBPL8, INPPL1, OPA1, KMT5B, HLA-B, PLPPR2, NOC4L, ACTB, NUDCD3, MORN4, TMEM245, PTGFRN, POLR2I, RPS18, ZBTB1, CSRNP1, NRARP, CCND2, CHPF, BCL11A, HNRNPL, DGAT1, AQP9, SOX2, FKBP10, TTC38, PARD3B, PLPP3, SNAPC3, SCG5, CTDSP2, MCCC1, E2F2, NLRP1, RNFT2, CIB2, RAB6B, TACO1, KRR1, TTYH1, CELF5, BMP7, IRF2BPL, CCT6A, MDH2, SNRNP200, DTL, OR2W3, TMED8, PBK, ZNF354C, SOX9, RFWD3, JUND, KANK2, PRSS23, SPC24, GALNT1, ATP5PD, EDN1, CDC45, CEP78, TOR1AIP2, COL6A1, FEN1, RPLP0, TMCC2, ARL17B, SEPTIN11, NDUFS7, DMRTA2, SWT1, PPP3CA, DPYSL4, SETBP1, GUCA1B, YPEL5, UQCRQ, KLHL28, RFC3, SCAP, CALM3, NPIPB15, CDK2, APOLD1, COTL1, VTI1B, PKM, ARL16, TRAPPC4, GSTM5, FBXW9, SEPHS1, OTUD3, GFPT2, SRC, HAPSTR1, UBE2S, LSS, NOL4L, GATAD2B, TULP3, C12orf57, CRIPT, LMAN1, ZNF154, HNRNPC, GLI3, PLXNA2, PDE4DIP, DUSP22, HDGF, ZNF649, CKS2, UBAP2L, SPTLC1, SLC26A2, CHRNB4, ARHGAP29, JUNB, MAPRE1, COX7A2L, EIF4G1, TMEM187, LMNB1, RBM23, DNAJC15, MCM5, SRRM1, MRPL57, SCN2A, HSDL1, UBR5, DNAJB5, TOPBP1, SOX21, MAPKAPK3, CELSR1, ENSA, SPATA2L, TTC3, HNRNPK, SH3BP5L, ALDH3A2, RPL31, SALL1, SPTBN4, MIDN, DUSP10, SET, ZSCAN26, SS18, ADD1, SH3BGRL2, TET1, FATE1, USP34, FAM229B, RALGAPA1, S1PR1, FXR2, MRPL42, TMEM235, NDUFB9, NUTM2E, BCL2L1, ZNF710, SNRPB, ZDHHC11, PRKAR2A, NR2E1, ASCL1, APBB2, PTPRZ1, RARA, CFAP410, GPATCH4, PRRC2A, CAP2, CAT, RNMT, DMAC2, NPIPA2, TRA2B, ZBED4, TP53I13, AGRN, HSPA8, TPX2, MCM2, BOC, PCDHGB4, C8orf88, ADAMTS7, GAS2L3, PRR14L, ADAT1, CSTB, ZNF543, ZNF730, CCN1, FAM47E, PPP2R1A, KIFC1, ZNF585B, CD34, SRSF3, ZNF669, PALM, C4orf33, IGF2BP2, LNPK, SEPTIN8, ATP5MJ, DBN1, HSPA14, FAT4, DUSP1, MED28, DCUN1D3, MAP2, CLDND1, FEZ1, VILL, CD93, PDPK1, BRD4, GLCE, HELZ, ZNF311, NOTCH1, ZFP36L2, ZNF350, CASP8, SMU1, LUC7L2, DDX5, BRWD1, NAGA, SAP30L, CIC, TIGAR, NDUFB8, BICRA, RABGGTB, GATD1, SPC25, C5orf34, NUDT2, NCAPD3, FAU, CENPP, B4GALT2, MEIS3, WNT7A, ACP1, TCTN2, NCAPD2, RAB35, NUMBL, CNN3, B3GAT3, MRPL22, SKA1, MDN1, NACC1, SPMAP2, BABAM2, LIMCH1, TSPAN3, SLC66A2, EFNB1, ACSS1, RBM14, SOX1, FZD2, SLC25A23, UNK, IL13RA1, SLC44A2, ARL17A, MKKS, ITGAV, DDIT4, TINAGL1, ZFP69, ZNF316, AGPAT1, GSTM1, CCDC6, GAPDH, HNRNPU, NUMA1, TTK, SKP2, ZNF492, KHSRP, IDS, CDT1, ZBTB3, CNOT6L, RRM2, RPL14, PHF21B, NREP, RPS19, UBXN10, KRABD1, ISCU, YWHAZ, SOX12, FDFT1, KIF7, NUDT3, NACA, IVD, PSMB5, TOP2A, HP, MACROH2A1, SHROOM3, PSMD11, PENK, KANSL1L, TMED4, NDUFS5, MOCS2, RHOC, PRIM2, RNF141, CRB1, CHD3, SH3RF3, NOP56, FKBP15, LAPTM4B, OLFM2, RPL37, SGO1, CNTFR, RUFY3, LRP4, SERHL2, MBD6, EDC4, ZNF77, PMF1, THAP5, KPNB1, MFN2, ZNF43, SESTD1, MEX3D, PDCD11, NDUFA10, BAG6, TP53, PTN, ASF1B, FOSB, RCOR2, ARHGEF3, SRGAP2C, FREM2, GLCCI1, UBTD2, YWHAH, MGAT4B, PARP1, ZNF90, DPCD, IGFBP3, CENPA, CSNK2A2, TMEM132A, NIPA1, TET3, CENPU, AAK1, ATP5PF, PPM1D, ZNF777, NOL9, FADS2, SLC25A26, ATOSA
